Paper: PMC8033524
Gene lists read by software from the paper's tables and supplementary files (Rummagene). Names were converted to human gene symbols, whatever the organism studied; row order is not kept.

Column: EMMM-13-e13162-s004.xlsx-d_GREAT_on_NFIB_bound-genes_HF-Unnamed_0
Caption: gland (Shin et al, 2016) and epithelial‐melanocyte stem cells (Chang et al 2013; Dataset **[Link]**)  Dataset EV4  Click here for additional data file
Genes (1513): MTIF3 DNM1L RFC4 IQGAP1 IL15 SDF2L1 EIF1 SCARB2 ADTRP AQP9 SFSWAP TECPR2 RASSF9 LRRFIP1 CLCN7 CTNND1 CDH3 MAST4 PIK3C2A SLC26A6 POLR2E RPA2 RAD51D EDN2 NSUN4 SMTNL2 CPT2 SEMA3C ATL2 ABHD14A GPN1 PGP SH3TC2 CDKL2 CLYBL WRNIP1 RPL29 LTBP2 ZBTB6 BCL2L1 RAB4B ARHGAP12 SLC7A6OS GIPC1 MCCC2 TSPO NOLC1 ADK ADORA2A GAB1 RIOK3 DYNC1I2 VSNL1 ANP32A ERCC1 WDR4 SPC25 CRYZL1 NUBPL STXBP1 POLI PIK3R3 ANAPC4 BRF1 CDNF BMP8A ARIH1 AATF CNOT6 MITD1 HSD3B7 SBK1 CYB5R1 BBIP1 TMEM203 NOL11 MAN2B2 HTT TBC1D8B NCBP2 NEU1 TRIM9 ZMAT1 NANS NUP210 B3GALNT2 EPHA3 TMEM126B ERCC3 RPA1 ELOC LPAR6 SELENOM POLM CPSF1 GOSR1 UNK FBXO5 DSEL THEM4 KMT5C EPS15L1 IER5L ARCN1 VPS26C CHST2 NDUFS7 CAV1 MDC1 HNRNPH3 MALT1 UGGT1 TEX14 RMND5A ZFYVE16 MPP7 MAT2A CENPN DYNC2H1 SLC25A36 CWC22 NDUFB2 DEGS1 MYCBP2 IPO11 SEC24D ZC3H6 PLB1 DAPK3 COPS8 HNRNPUL1 NDE1 RGL2 YIPF1 SERINC5 DDX42 SAMD12 TMEM109 ACIN1 PYM1 ATP6V0D1 PCSK5 CEP135 AEN GNAI1 EPS8L1 DTWD1 HOGA1 B4GALT7 CREB5 MPZL3 DGCR8 GNMT POLR1A TIPE1 STAM CDK4 TARS1 NDUFB7 FUOM UBP1 GIGYF2 RBM17 ITGAV TSACC ILKAP CD82 MCL1 NACA CDC25B GMFB EDEM3 RNF2 RNF19A RIPK1 STOM SEL1L XXYLT1 ECI1 ZW10 GRHL2 GATAD2A ATF7 HSPA9 HSPB2 TMEM60 POLA1 CHID1 MYO6 COPS7A PDSS2 LRRC8A BCAS2 TRIM13 TMEM79 RBM15 DUS4L HSPA13 CDH1 SPTAN1 NLK SERGEF KSR1 VCP KXD1 CCNO UBE2J2 CCDC17 PRPF3 SEC11A CACYBP ETFA PNISR RB1CC1 SHMT1 PAIP2 LIPA MCRIP2 BAP1 TPR POLDIP3 KMT2A TMEM70 NADK2 BZW1 POLR2B SARDH GTF2B RNF40 KLHL12 PWWP2A MRPL28 CAPN10 NSUN3 KLF3 LIN54 NACC2 CNNM2 GALK2 SLC35A2 PRR14 NAA38 PLK4 IL4I1 ATAD2 VPS13B PSMD4 JARID2 SLC48A1 ESYT2 BCL7B TAF13 NOP56 EVPL CBY1 GTF2A2 HSP90AA1 CGNL1 DLX5 ADPGK GHDC XRCC5 AGO1 LRRC49 ACVR1B SLC46A1 UPB1 FUBP1 SLC1A5 RPL14 IMPDH2 TEX2 KBTBD7 ABCC10 RPN2 PALMD TNFRSF18 FAM3C ARPC5 CLDN25 ERCC5 SRSF1 SLC39A6 RPS4X IDI1 USP16 GRAMD1C TMEM205 GCAT WAPL LLPH ARL6IP1 MTERF2 DDX59 PANK1 CHMP3 RAD9B SECISBP2L UBE2T LHX2 HDGF ALG10B EIF2B1 IFNAR2 HIRIP3 TRUB1 MGST3 ALKBH5 DEDD2 TMCC3 MAX NCKAP5 MXD4 CCNC MIMS2 COPB1 DXO ADSL ATRIP EEF2 ACOT9 EMC3 LRATD1 MRGPRF GTPBP4 BBS2 DNAI7 LIMK2 PLAA ERBB2 TECPR1 TRIM14 GRHPR NTSR2 ZFYVE21 PCGF6 LENG1 CNST WIPI1 KMT2B ANKRD42 MIF FBXL4 SEMA6A RPS6KA2 ADSS2 RPS2 KLC3 COPZ1 UGDH SERPINH1 TMEM150A PPP6C TNS4 IRX5 ME2 MED11 CHKB CCN1 KAT5 SSBP2 KLHL35 GRAMD4 SPCS3 WDR25 NR4A3 FAF1 POR SKAP2 HACE1 DDX55 HTRA1 DECR2 MARS2 UBL5 SF3B1 SC5D ATXN7L1 SPARC MPC2 PDRG1 CERCAM PCBP2 PXDC1 GSK3B NCAPG2 RAB8B HELLS MCFD2 LYRM7 RPL18A EIF4G3 CFAP20 TTC8 PNRC2 CAPRIN2 CAAP1 VWA7 PLBD2 SLC66A1 BMP7 ASXL1 ZER1 ETS1 FCHO2 STK38 SFT2D2 GPBP1 ALDH3B2 RAP2B SH3BGRL2 ENDOD1 TIMM22 CYP51A1 ECH1 HERPUD2 CYB5D2 SNRPG CYB5A RNF14 EIF2A NDUFA5 TMEM176A DTYMK NHLRC2 IFT57 NUP50 USP4 ZUP1 GALC GRAMD2B MOB1A POLG MCM5 EFS HSPH1 LIPK EIF4G1 FAM222B CTU1 NXT1 ARRDC4 CDC42EP4 STARD13 HMGB2 FUCA2 EXOSC1 TPP2 BLMH TCHP RNF141 EPRS1 C2CD3 RAD21 RCAN3 ATG16L2 OSBP LARS2 RPS20 DNAJC16 RAPGEF6 NUTF2 CAV2 RFLNB BMS1 CAVIN3 BRIP1 RSL1D1 GPC4 CLCC1 INCENP LAMTOR2 PPP4R3B KDM2A TMEM120A PPP2R5C IQUB CHD9 AP5Z1 ECSIT CUTA ARHGEF5 EVA1A CCDC85C ATP8A1 SGCD SSH2 LRPPRC SELENBP1 SCD RPL37 RNF6 FXYD3 MED1 COX20 VEGFD KDSR NEMP2 PRKCD NKAIN3 KIZ BOLA2 EIF3K POLR3D MALSU1 WDR36 WDR5B TSPYL2 SNIP1 POU3F2 GABPA SERPINB5 SASS6 DAP3 HYLS1 SCAMP1 AHCYL1 CSDE1 TMEM177 SOS1 LIMCH1 TAMALIN CCDC127 SETMAR RNF185 ANGPTL7 IL20RB DCP1A SF3A2 HSDL1 ZSCAN20 GFRA1 RABEP2 PICK1 SLC10A6 HECA PGRMC2 UROS SCX PLEKHG1 AP2A2 ELOA GOLIM4 ECD CS PTPN4 TTC22 KRTAP11-1 ACP3 HSPA4 LSM14B P2RX7 WDR70 ZCCHC17 POLR3A DEXI TRIM28 HEBP2 COG3 FLT3LG CLDN12 AZI2 PIGO CCNL1 CHORDC1 HR ANKLE2 TTLL7 USP36 COP1 MKKS UBR7 B3GNT8 NCDN NME5 TTC4 AMACR NIFK TIMM23 RAD50 DAPL1 TMEM183A CCDC9 MINDY4 CDC25C CBLB PM20D2 DENND6B PARS2 RDH14 COX5A PRND RRP36 FCGRT MRPS24 ULK3 ATAD2B AP1S2 USP32 SNX12 BFAR RALGAPB MIDEAS H4C1 C1GALT1C1 ATP5MG P2RY1 SAMHD1 POP7 LRIG3 MAP3K3 ZFHX2 PRELID3B S100A14 TREX1 ANKLE1 SNRPD3 FAM50B PPWD1 GPN3 KIF5B IPO4 TTC14 HNRNPR PSME2 PTMA PET100 RPS19 VPS37C GABRE OASL LUZP1 DZIP3 COL16A1 ADAM17 QRICH1 NUP133 UBE2C PIP5K1A APLF TIMM13 VTI1B NAA40 AMBRA1 ARF4 COLGALT1 NUP58 METTL25 LUC7L DERL1 PRCC WIPI2 CETN3 DDX28 XPO1 DHCR7 SRR PSMD3 TK1 MNS1 DENND4C MED6 TRNAU1AP MGME1 ACVR2B RPF1 NFU1 ATXN7L3 IDNK COMMD6 TLCD4 SELENOK UHRF2 SERPINB2 RPS19BP1 MAPK14 GALNT15 ENDOV EEF1A1 NUP85 ZBTB40 SLC25A12 SEC22B DNAJC9 TRMT44 HBP1 ZHX2 NR4A1 BCKDHA DUSP1 RAPGEF3 CDV3 PLEKHA1 FOXC1 CMYA5 TACC2 NUP214 CPPED1 ANO6 GFOD2 INPPL1 SF3A3 MYH10 RIC8B PSMB1 GPX2 USP21 NFAT5 GPX1 SUZ12 BIRC6 DNAJA3 SAFB POLD1 TMEM179B CCDC134 UTP15 DDHD2 CERS5 RIOK2 TLCD5 UBXN1 HDDC2 NUP98 CMSS1 KLHDC3 B3GNT2 HM13 PRKCZ AP3S2 MAPK12 HDGFL2 CMTM8 EFR3B CEP164 UTP3 RNF168 ABHD4 RAB3D SLC35B1 CIC TAF6 EIF2D SMAD1 SLC25A14 TIPE2 ARPC3 VAMP4 SLC44A2 SMO HNRNPA2B1 CDH4 KLK10 MTF2 HEBP1 DLAT LYPLA2 IFNGR1 CLDN8 IQCB1 RPS6KA5 SH3GL1 MAD2L1 G3BP1 CNOT9 CACFD1 NAPB NUP43 CDC42SE2 EIF4E2 SLC12A9 FERMT1 CHAC1 USP19 CDK11B SYVN1 ANGPTL2 CDK5R1 MAB21L3 CARHSP1 COG6 FREM2 PRKN MCCC1 KIF18A PSMD14 EXOC6B PPID BCAR3 DIRAS2 DAD1 ANP32B GSTM1 EVI5L SEC23A MNMIP1 RCOR1 MRPS14 PPP2CA TSC1 ZFP2 YWHAE YIPF5 CLU DPH3 UBALD1 RNF39 TOM1L1 HSPA12A PCGF5 PFKFB2 SNRNP35 DDX39B ADD1 SNAI2 MMS22L COXFA4 LZTFL1 DUSP11 DHRS11 TOPORS NEDD4L TTC17 PAXIP1 RPL27 ICAM4 TMCO1 SLX4IP ANKHD1 GLS PPP1CB PBRM1 GYS1 ATG4D SNX16 PACC1 DDX21 RWDD1 IGSF9B UBE2Q2 ADO SAP130 MED18 CRYGN LGALS3 GFM1 SCAF11 COX7A2L CCDC57 PPP2R1B FAR1 TTLL4 RBCK1 SGTA MAPKAPK3 SPINT1 SLC66A3 FKBP2 LMBR1 GRHL3 CCT4 WDR45 ABCC4 CYB561D1 SLC25A35 ALDH3B1 NAA25 PSKH1 CCDC174 TTLL5 TEC NSA2 YOD1 ATF3 PTPN18 RHOT1 CLPTM1L CENPI CYSTM1 MRPL39 TATDN1 NOL12 GOLGB1 PHOSPHO1 HUS1 MRPL9 HSPBP1 TRAF2 HADHB TRAPPC3L ERCC6L2 RPL24 ULK2 VMP1 OVOL1 HJURP L3MBTL1 SNX14 TUBGCP3 ARF6 KIF11 GPR146 IFNAR1 CCL2 TAMM41 DIMT1 PDIA5 ARRDC2 ALKBH1 MTHFD2 MTMR12 KLHL25 FAM117B PBX1 DCAKD MIIP EXOC4 QKI LACTB MESD CD151 RBM15B IPO8 MEN1 SEMA3E ERO1A GRAMD2A CHFR ASB3 GHITM ATP2B4 CCDC62 FANCB FHAD1 GK5 GINM1 PYURF MPHOSPH10 NUMA1 DNAJC14 SF3B2 FAM167A METRNL MDH1 PPP4R3A MAGOHB PCYT1A ZNF292 SUMF2 CKAP2 SMC2 GRK6 PHB2 RPS6KB1 DNAAF10 ATG16L1 RPS27L LZTR1 DDB2 U2SURP TMEM72 VSTM2A MTX1 RAB8A SIL1 TNFSF13 EEF1E1 LSM4 HSPA2 ESCO1 CTBS ROGDI SCAI ATRAID MBD1 ELK1 TAOK1 SHLD2 MORN2 NR6A1 BCL10 EMC6 SLC30A9 SLC7A4 SLIT2 ATP5PO SLC35F5 ACY1 TMTC4 E4F1 GOLGA7 RPP38 YIPF6 POLD4 FNBP4 F2RL1 CNOT10 ANXA8 RETSAT AHCTF1 NDUFA10 HIF1AN MTMR6 KLHL33 YJU2B LRRC58 ATG9A MACO1 CENPU AZIN1 RAB3GAP2 FZD3 ARL4A BAIAP2L1 SLC33A2 MADD RELL1 FBXL3 FBXO8 SFR1 MAP7D1 APOE PPP6R1 DARS1 RBX1 GUCA2A MRPL34 MRPS26 C1QTNF5 FAM161B CCNG2 IQSEC3 COPS4 ALG14 DSTYK THOC1 ZCCHC9 MDH2 FZD4 CFAP210 IL22RA1 PJA2 APH1B RSAD1 APBB2 MIF4GD GOLPH3L GALE H4C16 RPA3 TRIM39 GCH1 ERI3 POLR2I OXCT1 CCDC117 KNTC1 STEAP4 GJB5 CYB5B KDM5A UPP1 EPN3 MGLL FAM76B EVA1C SURF6 MLST8 SPTY2D1 SDHAF3 ECHDC3 FTH1 CLK4 TMEM87A FBXO7 NUFIP2 GPRIN3 RASSF4 CYCS PCDH7 MAPK3 ASPH TBC1D22A FBXW2 MED31 TTC9C DBR1 INTS2 HAUS6 ATOSA ARMC10 RAD54L PCNA NARS1 WSB1 HEXIM2 SKIC3 SIAH2 MKNK1 RAE1 SOD1 SETD1A CCN5 MAVS MMS19 CCZ1 H2BC21 MRPL12 USP14 PPP2R3A RCCD1 TOB2 SKIC8 TXNL1 ITM2B NRAS STAT1 PTGES3 KCNJ2 SPHK1 FANCE ZSWIM7 SUCO PIGU DDX51 SETD7 TMEM232 FARSB TMX1 CCNE1 PSMD12 ENTPD6 BCAM TXNDC12 GINS4 THAP12 IQCC CAMKMT AMMECR1L USP2 AMPD2 MYCBP TXN ALDH3A2 TBC1D7 SMARCA4 LMF1 UXS1 CTH CCDC28A LAMTOR1 ARHGEF16 RBMXL1 KLC1 SPART GLB1L2 SH3BP1 NUP153 ACBD5 IRF2BPL TSC22D4 TNRC6A CDK5 MYO1E ARHGAP17 JTB CRNN CCDC22 STT3B ACTN1 MATR3 LAPTM4A LYRM1 PLD3 ZMYM4 LDLRAD3 RNF170 PLCXD1 SLC46A3 OIP5 GCDH COX18 PUF60 NFKBIA TAPBP PRPF18 MBLAC2 RANGAP1 BIN1 MYSM1 GATD1 METTL1 TMEM33 SLC39A9 CEP68 TRDMT1 CD55 KDM5B TOMM6 E2F4 MRPS15 GRPEL2 AKAP13 COX6A1 DDX41 SSR3 ACTR2 RPP40 METTL21A ANKRD10 ALG1 MPZL1 ECI2 CASTOR1 RAD54L2 RANBP3 CTF1 MSRB1 PPM1L CNOT8 POLD3 KCTD15 METTL18 RRM1 OSBPL8 POFUT2 ATP8B1 NECTIN4 TRRAP FAM20A SPRED2 AOX1 ANAPC5 TNC DNAJC5 AP5B1 DPP3 JKAMP B3GALT6 LRRC51 CDC5L DCLRE1B PTP4A1 EHD4 CCL7 GLS2 EIF2B2 NYAP1 SLC25A51 CHMP7 NSFL1C LAS1L INO80 DSC3 LETM1 OSMR MRPL38 CCM2 PGS1 GALNT18 FPGT EXD1 SPPL2B SREBF2 SLMAP TSPAN4 KLF5 INTS4 WRN ORMDL3 FOSL1 UBXN8 FLAD1 MGAT4A EGR1 THADA SMPD1 ZWINT LINS1 KIF19 PRMT5 ACOT11 EBPL RHBG VCPIP1 AGPS MRPL15 GATB ADGRA3 MLXIPL VHL FZD2 ATP5MC1 COPS3 DDX20 PDIA4 SEC14L2 PNPO STOML1 SLC25A15 ASPHD1 XPNPEP1 ADCY3 PPM1K ACADVL PIK3IP1 DNAJC1 NUCB2 CCDC71 SYF2 IVNS1ABP HYCC2 LETM2 CLPX UNC13B AKAP11 TAB3 PDSS1 RBM14 DDX46 NRBP2 UXT SLC20A1 SERF2 CDC20 METTL3 TMEM126A LGMN ECT2 DDX24 CCNF CLEC2D CEP20 NOS1AP TFRC BCAS3 SERPINA9 FCGBP COMMD9 PCM1 TYW3 PLCXD2 FBXW9 PLEKHN1 PRDX3 NUDT8 CITED2 ADAMTSL1 FECH H3C6 NRIP1 ADNP RBM25 GALNS TPPP CAND1 TGFBRAP1 BAMBI TLE4 IREB2 STK35 EFCAB14 PFKL CRYBG2 DYNLT4 PEX11B KANSL2 CYP46A1 ELAC2 CCNT2 SIPA1 TIPIN ACD THG1L MATN2 RCC1 PLA2G2F RABIF ZDHHC12 ALDH6A1 SKA2 NT5C OPLAH CUL7 HMGXB3 ATXN7L2 RNF13 RFXAP COMMD1 NDUFA6 TACO1 DCUN1D3 KRT80 LPAR1 CDK5RAP3 BET1L LMLN OCIAD2 NPHP3 PDCD11 PELO RRN3 TOPBP1 TMEM115 MOB3A LIG3 MAP3K2 NUDT18 YARS1 MRPL44 ANXA11 HNRNPUL2 LAD1 H4C8 PDHB TENT5B DDO ISYNA1 DHX35 CD164L2 CST3 DIABLO PPM1D TRIM3 DNAJC2 PMS1 LMNA ALDH9A1 COPS6 SESN1 CCNG1 NAA30 TMEM209 AXL NFRKB PSTK INTS10 TAF3 RPAIN SEC22A PHLPP1 GSTO1 SCIN MRPS31 UBE2I COA5 CHAF1B VPS8 DNAJB9 LEPROT EXOG UAP1L1 MAPKAP1 MDP1 GDI2 DDIT3 STX5 ELOVL1 PSAPL1 SLC68A1 TUBGCP6 GADD45A WWTR1 FMN1 BNIP3 NOC2L LAMP1 RPN1 CNTRL POLR2M NVL TSPAN31 TAF9 UVRAG PDZD8 PHPT1 STIP1 TAF8 NEURL2 ROM1 PLCD1 STARD9 NOCT MSH6 HSCB PFN2 SNW1 TSLIG1 RC3H1 KIF24 MAGT1 GPATCH2 UBAP2 EPG5 POLE4 RNPS1 FXR2 SNRPB IFT27 RHBDD3 GPATCH8 MCOLN1 SLC38A10 ANTKMT AACS NACAD CDK1 PIAS4 ZDHHC14 UGT1A1 ABI2 ABT1 NXN
